Paper: PMC12517544
Source: Rummagene, which extracts columns of genes from supplementary tables. Genes are given as human symbols even where the study used another organism, and not in the table's order.

Column: 0104-5970-hcsm-32-e2025045.nxml-Quadro_1-Grupos
Genes (6): BAG6, C6orf47, CLIC1, GPANK1, MSH5, PRB3
